Gene lists read by software from the paper's tables and supplementary files (Rummagene). Names were converted to human gene symbols, whatever the organism studied; row order is not kept.

Genes (10): APOH, ACE, CEL, AHSG, ALB, PRSS2, CPA1, DNASE1, CTRB2, AMY2A
Column: main.nxml-Table_7-MCC

Genes (10): CEL, CTRB2, PRSS2, ACE, AHSG, CELA1, CPA1, ALB, AMY2A, DNASE1
Column: main.nxml-Table_7-MNC

Genes (10): CEL, ALB, CPA1, DNASE1, AMY2A, CTRB2, GCG, PRSS2, AHSG, CELA1
Column: main.nxml-Table_7-Degree

Genes (10): CELA1, CPA1, AHSG, ALB, CTRB2, APOH, AMY2A, CEL, PRSS2, DNASE1
Column: main.nxml-Table_7-EPC

Paper: PMC12523079
